Paper: PMC12467103
Gene lists read by software from the paper's tables and supplementary files (Rummagene). Names were converted to human gene symbols, whatever the organism studied; row order is not kept.

Column: biomedicines-13-02242.nxml-Table_3-Gene
Genes (5): VEGFC, VEGFB, FLT1, KDR, VEGFA
